Paper: PMC8203802
Source: Rummagene, which extracts columns of genes from supplementary tables. Genes are given as human symbols even where the study used another organism, and not in the table's order.

Column: 41598_2021_89531_MOESM2_ESM.xlsx-GO0003729_mRNA_binding-SYMBOL
Caption: using bulk RNA-Seq data (GSE92592) of IPF (n = 20) vs control (n = **1**)  Supplementary Information 2
Genes (214): A1CF, ADARB1, AGO2, APOBEC1, AQR, ARC, BOLL, C1QBP, CALR, CELF1, CELF2, CELF3, CELF4, CELF5, CELF6, CLUH, CNBP, CPSF6, CSTF2, CSTF2T, CSTF3, DAZ1, DAZ2, DAZ3, DAZ4, DAZL, DCP1A, DCP1B, DDX3X, DDX6, DENR, DHFR, DHFR2, DHX33, DHX9, DND1, DPPA5, DXO, EDC3, EIF2A, EIF2S2, EIF3A, EIF4A1, EIF4A3, EIF4ENIF1, EIF4G1, EIF4G2, EIF4G3, ELAVL1, ELAVL4, ESRP1, ESRP2, FMR1, FUBP1, FUBP3, FXR1, FXR2, FYTTD1, G3BP1, G3BP2, GRSF1, HDLBP, HFM1, HNRNPA0, HNRNPAB, HNRNPD, HNRNPK, HNRNPL, HNRNPLL, HNRNPM, HNRNPR, IGF2BP1, IGF2BP2, IGF2BP3, JRK, KHDRBS1, KHDRBS2, KHDRBS3, KHNYN, KHSRP, LIN28A, LSM1, LSM14A, LSM14B, LUC7L, LUC7L2, LUC7L3, MATR3, MBD2, MECP2, METTL14, METTL3, MRPL13, MRPS7, MYC, MYEF2, N4BP1, NANOS1, NANOS2, NANOS3, NCBP1, NCBP2, NCBP3, NOCT, NOVA1, NOVA2, NSRP1, NUDT16, NUDT21, NUP98, NXF1, NXF3, NYNRIN, PABPC4, PAIP2, PARK7, PCBP1, PCBP2, PCBP3, PCBP4, PCF11, PIWIL1, PIWIL2, PKM, PPIE, PPP1R8, PTBP1, PTBP2, PTBP3, PUM1, PUM2, PUM3, PURB, QKI, RBFOX1, RBFOX2, RBFOX3, RBM14, RBM15, RBM20, RBM25, RBM26, RBM27, RBM38, RBM4, RBM46, RBM47, RBM4B, RBM5, RBM8A, RBMX, RBMXL2, RBMXL3, RBMY1A1, RBPMS, RBPMS2, RC3H1, RC3H2, RIDA, RPL13A, RPL35, RPL7, RPS13, RPS2, RPS26, RPS3, RPS5, SAMD4A, SAMD4B, SCAF8, SF1, SF3B1, SF3B6, SLBP, SLC4A1AP, SLPI, SNIP1, SNRNP35, SNRNP70, SNRPC, SRBD1, SRRM2, SRRM3, SRRM4, SRSF1, SRSF4, SRSF5, SRSF6, SSB, SUPT5H, SYNCRIP, TACO1, TDRD7, THOC2, THOC5, TPR, TRA2B, TYMS, UPF3B, XPO5, YTHDC1, YTHDF1, YTHDF2, YTHDF3, ZC3H11A, ZC3H11B, ZC3H11D, ZC3H12A, ZC3H12B, ZC3H12C, ZC3H12D, ZCCHC13, ZFP36, ZFP36L1

Column: 41598_2021_89531_MOESM2_ESM.xlsx-analysis_table_QKI_interactome-CTL_Gene_ID
Caption: using bulk RNA-Seq data (GSE92592) of IPF (n = 20) vs control (n = **1**)  Supplementary Information 2
Genes (16): CARM1, FUBP3, NBEAL2, OPTN, PCBP4, PTBP2, QKI, RBM11, RBMX, SYNCRIP, TIAL1, USH1C, USP30, VAC14, VCAM1, WDR77

Column: 41598_2021_89531_MOESM2_ESM.xlsx-filtered_miR_analysis-Unnamed_0
Caption: using bulk RNA-Seq data (GSE92592) of IPF (n = 20) vs control (n = **1**)  Supplementary Information 2
Genes (11): CARM1, FUBP3, NBEAL2, PTBP2, QKI, RBMX, SYNCRIP, TIAL1, USP30, VAC14, WDR77
